Paper: PMC4314729
Source: Rummagene, which extracts columns of genes from supplementary tables. Genes are given as human symbols even where the study used another organism, and not in the table's order.

Column: 12977_2014_132_MOESM8_ESM.xlsx-padjLT_1-res_antiCCL2Ab_20h_vs-ensembl75_id_ensembl_75_ID
Genes (440): G6PD, ANKRD22, RNASET2, DNAAF9, MAP4K1, CD40, IGFBP4, METTL1, TSPAN4, ATF5, MYEOV, TGM2, RAC2, PHLDA3, CSF1, OLFML2B, MT1X, HAGHL, DUSP4, LGALS2, TMT1B, CD38, SH3PXD2A, METTL27, GPX3, NFATC2, TNFRSF9, ANG, ADAMTS14, GSN, PDLIM7, SLC8A1, SP110, CTTN, FBLIM1, GCH1, ACP5, MT2A, ITM2B, HK3, BAALC, APOC1, TPPP3, EBI3, AQP9, PDXDC1, ARL4C, LSS, HSD11B1, CYP27B1, ATP8A1, PIK3IP1, SPRED1, FABP3, EPSTI1, RASGRP4, LHFPL2, PLSCR1, RHBDF2, TSPAN33, CISH, NRIP3, RNASE6, CTSD, LILRB5, KIFC3, TUBB6, HELZ2, CRISPLD2, FCGR2B, NUCB2, SLAMF8, IL27RA, CTSL, MGST1, BIRC7, PRKCA, GBP5, WARS1, EPB41L1, SIGLEC10, VASH1, CYBRD1, STEAP3, NFKBIE, PFKFB3, IL1RN, TAP2, ACSL5, ACO1, ANKH, ACP2, RDX, IL17RA, PEA15, SAMD9L, JAML, RIGI, CXCL11, EIF2AK2, IL1R2, INHBA, MEI1, ISG15, TYMP, CST3, SEMA3A, ZNF395, OLIG2, CFD, NFE2L3, ZSWIM4, ZNF703, TAP1, SLC45A4, NCS1, NIBAN2, STAT1, VDR, NINJ2, NFIA, CALM3, IL2RG, NRP1, S100A13, SRGN, PSMB9, PTPRJ, TLR7, PAPSS1, ADAMDEC1, FXYD5, CXCR4, MAPK12, PSAP, COBLL1, GLT1D1, MAN1C1, PVALB, SORL1, PHLDA1, PTX3, APOE, APOL3, SPARC, SLC16A5, DDX60, COL6A2, FCGRT, SCARB1, LIMD2, CSF3R, BCL2A1, MATK, CD82, CD44, HLA-DMB, FFAR2, HS2ST1, CTSA, OSM, GRN, MX2, CTSV, EML4, PARP10, CHI3L1, NR1H3, CLEC11A, LPL, RBP1, LILRB2, DHX58, DRAM1, LAP3, SMAD3, CCL7, SCAMP5, DPP7, KLHDC8B, CD163L1, CXCL9, KANK2, MT1E, IDO1, PNP, FOLR2, RSAD2, GALNT14, MYO1A, CD109, TPM4, PLAUR, MT1G, SLC46A3, LSR, KMO, MMP14, CERS4, OASL, NR1D1, IGF1, PKD2L1, NCF2, BEX3, RBP7, RRP12, CHCHD6, MREG, S100A9, ADAM8, TSC22D1, CYBB, MYO1D, PLA2G7, STAB1, SQOR, ABCC5, FBP1, COL6A1, PPM1L, UCP2, TNC, SLC27A3, PROCR, CBX7, DACT1, CDK14, DTX3L, HSD17B14, MT1M, PTGES, IL21R, ETV5, FUCA1, CIROZ, TMEM38B, ITGAL, ITM2C, C1S, DUSP6, SAT1, FCAR, CMPK2, HSF4, HPSE, LILRA4, PTGS1, GBP1, SLC47A1, IFI35, SERPINE1, ABCA7, CCL24, APOL1, RTN1, AIG1, FPR1, TPSB2, ENC1, S1PR1, TMEM37, GLIPR2, SLC11A1, SPRED2, ROR2, PDPN, MAOA, ETV7, EMILIN1, MME, RCN3, MYOF, PAQR7, HMGCR, GADD45B, MT1H, ST6GALNAC2, OLIG1, MT1F, GPR150, GGT5, TLE1, TGFBI, SLC39A10, MTF1, C3, GNG7, HMGA1, GCAT, LRPAP1, ARHGAP15, S100A8, GAS6, PCSK6, MMP2, SNX10, GIMAP8, SERPINF1, FLNA, TNFRSF4, CRHBP, LY9, FXYD6, ACOT7, S100A12, DHCR24, RARRES1, MFNG, SLC30A1, NOTCH3, C1QTNF1, ALK, LGALS3, CD300A, F13A1, PDCD1LG2, LILRB1, ZDHHC1, COLEC12, SIDT1, IRF7, CD37, ACVRL1, ALAS1, RNASE1, DUSP1, RAB42, ADM, TMEM132A, LILRB4, SLC1A3, CEBPD, CD276, PKM, GNG2, PNPLA7, CLEC5A, COXFA4L3, ICAM1, HERC6, DNAJC10, CA12, BATF2, MMP19, CCL13, APBA1, HLA-DMA, BMF, XAF1, CPVL, PSME2, STMN1, EGFL7, PAPLN, FTL, DCSTAMP, QPCT, KLHL30, PRLR, RGS18, FAM174B, HMOX1, DENND11, LY86, SPTBN1, HAPLN3, HS3ST2, SLC22A4, CXCL10, USP18, BMAL2, SLC2A4RG, AZU1, ALDH1A1, SCARB2, KCNQ1, IL15RA, ALCAM, DTX1, LRP5, IL3RA, IL4I1, EPHX1, MYADM, NECTIN4, NUPR1, CDC42EP3, KCNN4, PLEKHA7, LIMK1, SRPX, VAMP5, CD22, SLC18B1, MMP9, KCNMA1, TCN2, PARP9, ANKRD1, CLU, RGCC, PDK4, ANPEP, IFIH1, TNFRSF18, TNIK, IFIT3, CCND1, LAMB3, LYN, S100A4, OTOA, PLPPR3, ITGB7, TUBB4A, DAB2IP, IFI44L, IFI44, TSPAN3, PARP12, APOBEC3A, CTSF, C1RL, GPNMB, GJA3, PTPN7, C1R, CCL2, HEXA, ENPP2, AGRN, SPHK1, ITGAM, FAIM, PGD, GPR84, TPSAB1, DPEP2, TRAPPC6A

Column: 12977_2014_132_MOESM8_ESM.xlsx-padjLT_1-res_antiCCL2Ab_20h_vs-Unnamed_5
Genes (445): MMP9, EGFL7, RAB42, ADAMTS14, TRAPPC6A, MME, DAB2IP, MMP19, ICAM1, SPHK1, GCH1, ACO1, ANPEP, PGD, KLHDC8B, BCL2A1, COL6A2, OLIG1, TUBB6, PAPSS1, RDX, GBP5, ACOT7, PTPRJ, SLC47A1, USP18, HEXA, DPEP2, COL6A1, IFI44L, CCL13, MX2, LPL, IGFBP4, SLC16A5, CYBB, ETV7, C1R, NRP1, VDR, PDPN, AQP9, KCNQ1, PLSCR1, DHCR24, ACP5, XAF1, FTL, CHI3L1, CD109, IL4I1, HLA-DMA, RNASET2, LILRA3, HAGHL, UCP2, ADAMDEC1, BATF2, DUSP1, SPTBN1, GAS6, ARL4C, SLC8A1, SEMA3A, C1QTNF1, CLU, FAM174B, DHX58, IFIH1, LILRA4, CTSF, FAIM, CTSL, OASL, PNP, MAOA, HPSE, PRLR, IL21R, MT1F, MT1M, CPVL, GSN, IDO1, NR1H3, PEA15, TGM2, NCS1, RBP1, SIDT1, HSF4, GLIPR2, FCAR, LIMK1, SH3PXD2A, CYP27B1, TYMP, CBX7, CST3, SRGN, PLAUR, TNFRSF18, ATF5, LSS, RGS18, CTSA, SRPX, ACSL5, SLC11A1, APOL3, MYADM, MT1G, GRN, SLAMF8, SLC22A4, TNFRSF4, FXYD6, ARHGAP15, LAP3, RHBDF2, COLEC12, PNPLA7, CTSD, DTX1, TSPAN33, INHBA, SLC46A3, LYN, AIG1, NIBAN2, DDX60, ABCC5, TPPP3, CD82, TMEM38B, WARS1, ENC1, ENPP2, FOLR2, F13A1, EPSTI1, PRKCA, TAP2, NUCB2, PKD2L1, RTN1, SIGLEC10, MMP2, SPARC, SAMD9L, CCL5, PROCR, MT1H, EML4, SQOR, CD22, CTTN, CDK14, LY9, S100A8, PDXDC1, ATP8A1, MREG, EPB41L1, CIROZ, GPR84, DPP7, S100A4, SLC39A10, SLC45A4, SORL1, FUCA1, CCL7, MAPK12, IRF7, SERPINE1, PLA2G7, PSAP, HS3ST2, CXCL9, GPX3, KIFC3, MEI1, CD37, ALCAM, LIMD2, CSF1, KCNN4, GLT1D1, TSPAN4, HELZ2, ANG, SNX10, PCSK6, EPOP, PPM1L, PDLIM7, ANKRD1, ST6GALNAC2, APBA1, ADAM8, CYBRD1, MTF1, CTSV, DTX3L, MT1E, MT1X, NUPR1, GALNT14, MYEOV, BMAL2, STEAP3, IL15RA, SMAD3, MAN1C1, MT2A, BMF, CA12, PLPPR3, G6PD, AGRN, ZSWIM4, EMILIN1, IGF1, CALM3, PTGS1, NINJ2, HS2ST1, TCN2, DUSP6, PTGES, RGCC, TPM4, CD276, IL17RA, CRISPLD2, CEBPD, ALDH1A1, LRP5, TSPAN3, TNIK, SLC30A1, CISH, ANKRD22, PSME2, GNG7, LSR, COBLL1, PLEKHA7, SERPINF1, APOC1, COXFA4L3, HSD17B14, PIK3IP1, NFIA, CXCR4, ALK, MAP4K1, RRP12, LGALS3, CFD, DNAAF9, SAT1, JAML, BEX3, GGT5, IFI35, SLC27A3, EPHX1, PDK3, PARP10, RNASE1, OLIG2, C1RL, GCAT, CXCL11, STAT1, DACT1, LY86, ALAS1, ZDHHC1, CCL2, VAMP5, DENND11, SPRED1, LILRB4, CLEC11A, NFE2L3, HK3, ACP2, FLNA, CD44, CMPK2, FCGRT, STMN1, DUSP4, RASGRP4, STAB1, KCNMA1, TMEM132A, MYO1A, ROR2, PSMB9, RBP7, PKM, MYOF, RARRES1, GNG2, MFNG, METTL1, PVALB, IL1RN, PTPN7, KMO, MATK, ITM2C, PHLDA1, TMEM37, OSM, CD40, TUBB4A, PHLDA3, KANK2, GADD45B, RNASE6, NCF2, HMGCR, CSF3R, TLR7, S100A13, MMP14, SLC2A4RG, ACVRL1, LHFPL2, RCN3, HMGA1, CD38, KLHL30, PARP9, IL3RA, GPNMB, RAC2, ITM2B, CHCHD6, NFATC2, CCND1, LILRB1, LAMB3, DCSTAMP, TPSAB1, CCL24, PDK4, NFKBIE, NR1D1, PDCD1LG2, NOTCH3, APOBEC3A, HMOX1, LILRB5, S100A12, METTL27, SLC18B1, TAP1, TNC, FBP1, PAQR7, GPR150, NECTIN4, PAPLN, ZNF395, RIGI, LGALS2, IKBKE, CLEC5A, FPR1, FBLIM1, ANKH, FCGR2B, GJA3, C1S, ITGB7, GBP1, FABP3, PTX3, ABCA7, BIRC7, IL27RA, PFKFB3, LRPAP1, AZU1, GIMAP8, ADM, MYO1D, QPCT, TNFRSF9, CD163L1, CDC42EP3, ITGAL, HERC6, TSC22D1, SCARB2, FXYD5, TMT1B, ITGAM, VASH1, OLFML2B, MGST1, TGFBI, APOE, ETV5, NRIP3, BAALC, SCARB1, PARP12, S1PR1, APOL1, TPSB2, SPRED2, CXCL10, EIF2AK2, LILRB2, CERS4, ZNF703, OTOA, C3, HAPLN3, IL2RG, HSD11B1, DRAM1, CD300A, SP110, SCAMP5, HLA-DMB, RSAD2, DNAJC10, IFI44, FFAR2, IFIT3, ISG15, EBI3, CRHBP, SLC1A3, IL1R2, S100A9, TLE1
